Paper: PMC10526486
Gene lists read by software from the paper's tables and supplementary files (Rummagene). Names were converted to human gene symbols, whatever the organism studied; row order is not kept.

Column: cancers-15-04504.nxml--Protein_Symbol
Caption: Center and Nashville Veteran Affairs Medical Center, a selected list of 55 candidate proteins (**Table 1**)  Selected candidate proteins for validationACLYACSF3AKR1B10ALDH1A1ALDH3A1ALOX15ANXA2ANXA3ANXA6ATMATRBCAS1BRCA2CAPSCEACAM5CTNNB1DLG5DLSTEGFREML2EML4FASNFXR1G6PDGLB1GLUD1HSP90AA1HSP90AB1IDH1IDH2KMT2DKRASLDHALDHBLGALS7BME2MLF1MTHFD1MVPNFKB1PFKLPFKPPGDPGK1PGM1PKM2PRMT1PYGBS100A2SERPINB1SFNSFTPBUBA1UGP2YWHAH
Genes (55): ACLY ACSF3 AKR1B10 ALDH1A1 ALDH3A1 ALOX15 ANXA2 ANXA3 ANXA6 ATM ATR BCAS1 BRCA2 CAPS CEACAM5 CTNNB1 DLG5 DLST EGFR EML2 EML4 FASN FXR1 G6PD GLB1 GLUD1 HSP90AA1 HSP90AB1 IDH1 IDH2 KMT2D KRAS LDHA LDHB LGALS7B ME2 MLF1 MTHFD1 MVP NFKB1 PFKL PFKP PGD PGK1 PGM1 PKM PRMT1 PYGB S100A2 SERPINB1 SFN SFTPB UBA1 UGP2 YWHAH
